Paper: PMC11292532
Gene lists read by software from the paper's tables and supplementary files (Rummagene). Names were converted to human gene symbols, whatever the organism studied; row order is not kept.

Column: mmc1.csv--Frdeg
Genes (104): ACADSB, ACOT1, ACSL1, ACVR1B, ADAM23, ADIPOQ, AHCY, AKR1C1, AKR1C3, ALOX5, AQP3, AR, ATF3, ATF4, BEX1, BRD2, CAMKK2, CBS, CD44, CDKN1A, CDO1, CHAC1, CIRBP, CTSB, CYB5R1, CYBB, DDR2, DHODH, ECH1, EGFR, EGR1, ENO3, ENPP2, FABP4, FADS1, FADS2, FANCD2, FNDC5, FURIN, G6PD, GABARAPL1, GCH1, GDF15, GJA1, GPX4, GSTZ1, HDDC3, HELLS, HSPB1, IDO1, IFNA10, IFNA2, IFNA5, IFNA7, JUN, KIF20A, LAMP2, LIFR, LPIN1, MAPK1, MEF2C, MGST1, MT1G, MYB, NEDD4, NOX1, NQO1, NR1D1, NR4A1, NR5A2, NT5DC2, NUPR1, P4HB, PARP1, PARP4, PDK4, PHKG2, PIEZO1, PLIN2, PPARG, PRKAA2, PTGS2, PTPN6, QSOX1, RB1, RRM2, SCD, SLC1A5, SLC39A14, SLC3A2, SOCS1, SOX2, SREBF1, TF, TFAP2A, TFRC, TIMP1, TNFAIP3, TOR2A, TRIB2, TYRO3, USP7, VDR, ZFP36
